Paper: PMC6241732
Source: Rummagene, which extracts columns of genes from supplementary tables. Genes are given as human symbols even where the study used another organism, and not in the table's order.

Column: ott-11-8143.nxml--Gene_ID; ott-11-8143.nxml--Symbol
Caption: would not significantly increase the MCC any more. The 48 genes are shown in **Table 1**  The 48 genes selected by MRMR and IFS methodsMYL9ZNF706CPED1WDR11-AS1SAMD14CRYMNRGNPDHBROGDIWASF1AC090615.1HERC2ZFAND3CKAP2ARL2RSRC1HPSEMLH3CTSWPRKAB2DTD1FLOT1AL355073.1REXO2
Genes (21): MS4A1, COL6A3, PPDPF, TPM2, TBL1X, SLC38A1, SMPD1, ZNF346, LGALS3BP, KLHDC8B, CRELD1, GLRX3, LAMB2, ZNF326, TEX9, PCNP, MYO5A, NUDT4, PPP1R12C, IFITM3, HSD17B3

Column: ott-11-8143.nxml--Gene_ID_1; ott-11-8143.nxml--Symbol_1
Genes (21): PRKAB2, MYL9, REXO2, HPSE, PDHB, HERC2, ARL2, CRYM, RSRC1, CTSW, DTD1, ZFAND3, WASF1, ROGDI, MLH3, CPED1, CKAP2, NRGN, ZNF706, FLOT1, SAMD14
